Paper: PMC8863290
Gene lists read by software from the paper's tables and supplementary files (Rummagene). Names were converted to human gene symbols, whatever the organism studied; row order is not kept.

Column: pone.0244904.s008.docx-0-GWAS_Annotation
Caption: loci from 75 to 245 (Fig 1A, S1 File, comprehensive table is included in **S3 File**)  58 CAD GWAS loci.Table of 58 GWAS loci including tier designation, SNPs considered, GWAS annotation, and genes introduced by eQTL, sQTL, and position. Also includes additional text describing Tier 3 loci and the expanded search for candidate genes.(DOCX)  Click here for additional data file
Genes (39): SORT1 BCAS3 SMAD3 PCSK9 PDGFD KCNK5 KCNE2 CXCL12 LIPA ATP2B1 ADTRP IL6R PLG SH2B3 JCAD MRAS ADAMTS7 MIA3 NOS3 TRIB1 GUCY1A1 ZC3HC1 ABO WDR12 HDAC9 TCF21 SWAP70 EDNRA SMG6 PLPP3 PHACTR1 APOB LPL LDLR ANKS1A HHIPL1 FLT1 KSR2 UBE2Z

Column: pone.0244904.s008.docx-0-Location
Genes (40): NOA1 BCAS3 MIA3 FURIN LPA ABO CELSR2 ANKS1A HDAC9 TCF21 ABCG8 NOS3 KSR2 WDR12 SLC22A3 ADTRP TOMM40 GUCY1A1 ATP2B1 SMG6 IL6R SMAD3 FLT1 ZPR1 TAF1A MORF4L1 CNNM2 PHACTR1 GGCX SMARCA4 JCAD UBE2Z COL4A2 HHIPL1 SWAP70 LPL MRAS LIPA PLG KCNK5
